Paper: PMC11063365
Source: Rummagene, which extracts columns of genes from supplementary tables. Genes are given as human symbols even where the study used another organism, and not in the table's order.

Column: DataSheet_1.docx-3-Gene
Genes (9): PLAUR, DCHS2, DCHS1, CDH2, BDNF, PLAU, CDH23, CDH3, CDH13

Column: DataSheet_1.docx-4-Gene
Genes (79): SEMA7A, CD44, NRP2, EPHA8, CDH11, PLXND1, EFNA1, CDH20, PLAU, EPHA3, SEMA4G, PLAUR, UNC5C, RET, SEMA3G, NTN3, CDH19, CDH2, CDH3, UNC5B, PCDHGA12, PLXNA2, PLXNC1, SEMA4F, SEMA3D, PLXNA4, EFNA4, CDHR4, SEMA6C, SEMA6A, CDH26, EPHA7, SEMA3A, NRP1, SEMA4B, SEMA6D, SEMA3E, DCHS2, CDH7, EPHA1, CDH12, NTN4, EPHB6, CDH18, CDH24, PLXNB3, CDH17, CDHR1, DCC, GFRA1, CDH16, NGF, EFNA3, DCHS1, EPHA6, SEMA5A, EPHB1, CDH5, BDNF, NTRK1, SEMA4D, PLXNA3, CDHR3, EPHA2, PLXNA1, VEGFC, CDH9, CDH15, PLXNB2, SEMA3C, SEMA5B, CDH13, CDH4, CDH23, NTNG2, EPHA10, CDHR2, SEMA3B, VLDLR

Column: DataSheet_1.docx-5-Gene
Genes (5): BDNF, PLAUR, DCHS1, CDH13, PLAU

Column: DataSheet_1.docx-6-Gene
Genes (6): DCHS2, CDH3, PLAUR, DCHS1, PLAU, CDH13

Column: DataSheet_1.docx-7-Gene
Genes (6): PLAU, BDNF, CDH2, CDH13, DCHS1, CDH23
